Paper: PMC10166835
Gene lists read by software from the paper's tables and supplementary files (Rummagene). Names were converted to human gene symbols, whatever the organism studied; row order is not kept.

Column: Table1.DOCX-1-TFs
Caption: Click here for additional data file
Genes (47): HNF1B ELK4 ATF4 ELF3 CREB3 ERF CREB3L1 ELK1 ELK3 ELF1 MYB NFYB ETV1 NFYA FLI1 NFATC3 GABPB1 ELF4 ERG ETV4 CREB3L2 XBP1 EIF2AK3 HNF1A ETV5 ATF6B ETV3 HEY1 FEV ETV6 TAF9 POLE3 SRRM3 ZNF143 ETV2 ETS1 NFYC PAX4 ATF6 NFE2L1 TP53 CDX1 ZEB1 ETS2 ELF5 GABPA TLX2
